Paper: PMC5025164 (part 1 of 2)
Source: Rummagene, which extracts columns of genes from supplementary tables. Genes are given as human symbols even where the study used another organism, and not in the table's order.

Column: pcbi.1005074.s006.xlsx-Virus_cancer-Gene_symbol
Caption: that are significantly mutated in cancer (cancer-driver genes) from several large-scale cancer genome projects (**S5 Table**)  List of virus-host gene interactions involved in cancer and innate immunity PIN.(XLSX)  Click here for additional data file
Genes (31): ABCB1 AKT1 CD70 CDH9 CTCF CUX1 DDX5 EGFR GALNT17 GPS2 HNRNPK IDH1 INTS12 KEL LIMCH1 MICAL2 MTOR NCOR1 PARD6B PBRM1 PCBP1 RBMX RHOA SEMA3C SLC1A3 SLC44A3 SPEN TAF1 TBL1XR1 USP9X XPO1

Column: pcbi.1005074.s006.xlsx-virus-host-Gene_symbol
Genes (27): ABCB1 AKT1 CD70 CDH9 CTCF CUX1 DDX5 EGFR GALNT17 GPS2 HNRNPK IDH1 KEL LIMCH1 MICAL2 MTOR PARD6B PBRM1 RBMX RHOA SEMA3C SLC1A3 SLC44A3 SPEN TAF1 USP9X XPO1

Column: pcbi.1005074.s006.xlsx-Innate_PPI-Virus_target_gene_symbol
Genes (84): AKAP13 AKT1 AKT1S1 ATG13 CALM1 CARHSP1 CD40 CDKN1B CLIP1 CSDC2 CTNNB1 CTNND2 DAP EGFR EIF3B EIF4EBP1 ERAP1 FKBP1A FKBP8 GAPDH GPHN GPS2 GRB10 GZMA GZMK HNRNPK HSP90AA1 HSPA1B HTT IRAK2 IRF5 IRS1 ITGB1 ITGB4 KRT10 MAPKAP1 MAVS MLST8 MTOR NCOR1 NFKBIA PAK1 PARD6B PCBP1 PHLPP1 PML PPARGC1A PREX1 PREX2 PRKAR1A PRKCD PRKCI PRKCZ PRR5 PRR5L RAC1 RAF1 RAP1GDS1 RBMX RHEB RHEBL1 RHOA RICTOR RPS6KB1 RPTOR RRAGB SKP2 SMARCB1 SOCS4 STAT1 STAT3 TBL1XR1 TCL1A TELO2 TSC2 UBQLN1 ULK1 ULK2 USP9X XPO1 YWHAE YWHAH YWHAQ YWHAZ

Column: pcbi.1005074.s006.xlsx-Innate_PPI-Interacting_proteins_from_INPIN_network_Nucleic_Acids_Res_2013_41_D1228-1233
Genes (132): ABL1 ACAP1 AK1 AKT1 AKT1S1 ALCAM APPL1 AR ARHGDIA ATP1A1 ATP1B1 ATXN1 BAD BAX BCL10 BCL2L11 CASP1 CASP3 CASP7 CAV1 CAV2 CCDC88A CDC42 CDH1 CDK2 CDKN1B CHUK CLIP3 CLTA CTNNB1 EGFR ELP1 EMD ERBB4 ERRFI1 FOXO1 FOXO4 GAB2 GATA1 GATA2 GFI1 GRB2 GSK3B HNRNPK HOXC10 HSP90AB1 ICAM1 IFIH1 IKBKB IKBKG IL1R1 IMPDH2 IRAK1 IRF3 ITCH JAK1 JAK2 KHDRBS2 LYN MAP2K4 MAP3K11 MAP3K5 MAPK8IP1 MAPKAP1 MDM2 METTL1 MTOR MUC1 NCOR1 NFKBIE NPM1 NUAK1 PAK1 PARD6B PAWR PCBP1 PDCD4 PDK1 PEA15 PFKFB3 PHLPP2 PIN1 PLEKHO1 PRKCD PRKCZ PTK2B PTK6 PTPN1 PTPN11 RBMX RHOA RIGI RRAGC RTKN S100A7 S100A9 SEC13 SETDB1 SFN SGK1 SH3RF1 SKI SLC3A2 SMARCC1 SMARCC2 SOCS5 SPEN SQSTM1 SRC STAT1 STAT3 STAU1 STK4 SYTL1 TAB2 TBC1D4 TBK1 THEM4 TLR2 TLR4 TP53 TP53RK TRAF2 TSC1 TSC2 TUBA1A WEE1 XPO1 YBX1 YWHAB YWHAQ YWHAZ

Column: pcbi.1005074.s006.xlsx-384_cancer_mutated_genes-Gene_symbol
Genes (375): ABCB1 ABCB5 ABCC9 ACO1 ACVR1B ACVR2A ADAM29 ADNP AFF2 AFM AJUBA AKAP3 AKT1 ALKBH6 ALPK2 AMER1 AMY2B ANK3 ANKRD36 APC ARHGAP35 ARID1A ARID5B ATM ATN1 ATP2B2 ATP6V0D2 ATR ATRX AXIN2 AZGP1 B2M BAP1 BCLAF1 BCOR BRAF BRCA1 BRCA2 BRINP3 BTG2 BTNL3 C3orf70 CALCR CAP2 CARD11 CARD6 CASP8 CBFB CCDC120 CCDC6 CCNB2 CCND1 CCND3 CD1D CD70 CD79B CDC27 CDH1 CDH18 CDH19 CDH9 CDHR3 CDK12 CDK4 CDKN1A CDKN1B CDKN2A CDX4 CEBPA CFAP47 CHD4 CHD8 CLEC19A COL11A1 COL1A2 COL5A1 CREBBP CSDE1 CSMD3 CTCF CTNNA2 CTNNB1 CUL4B CUX1 DACH1 DCAF12L2 DCAF4L2 DCLK1 DDX5 DGKG DIAPH1 DIS3 DMD DNER DNMT3A DRD5 DYNC1I1 EDNRB EGFR EIF2S2 ELF3 ELOC EP300 EPHA2 EPHA3 ERBB2 ERBB3 ERCC2 ESR1 EZH2 EZR FAM135B FAM47C FAT1 FAT3 FBXW7 FGA FGFR2 FGFR3 FLG FLT3 FOXA1 FOXQ1 FOXR2 FRMD7 FZD3 GABRA1 GABRA6 GABRB2 GALNT17 GATA3 GCSAML GIGYF2 GLI3 GNA13 GNPTAB GOT1 GPC5 GPC6 GPR32 GPS2 GPX5 GRIK3 GUSB H1-2 H1-4 H3C2 HLA-A HLA-B HNRNPK HORMAD1 HOXA7 HPD HRAS IDH1 IDH2 IL18RAP IL7R ING1 INPP4A INPPL1 INTS12 IPO7 IRF4 ITPKB KCNB2 KDM5C KDM6A KEAP1 KEL KIT KLF5 KLHL8 KMT2A KMT2C KMT2D KRAS KRTAP20-2 LCE4A LCTL LIMCH1 LRRC55 LUM LZTR1 MAP2K1 MAP2K4 MAP3K1 MAP4K3 MAP7 MECOM MED12 MED23 MET METTL14 MGA MICA MICAL2 MIER3 MKI67 MMP13 MORC4 MPO MROH2B MSR1 MTOR MUC17 MUC6 MYB MYCN MYD88 MYO1B MYOCD NBPF1 NCOR1 NF1 NFE2L2 NLRP5 NOTCH1 NPM1 NPNT NRAS NSD1 NTN4 NUP210L ODF4 OR2G3 OR2L2 OR4A16 OR52N1 OR6A2 OTUD7A PAIP1 PARD6B PBRM1 PCBP1 PDGFRA PHF6 PIK3CA PIK3R1 PIWIL1 PLCH2 PNN PNPLA3 PODNL1 POLE POLR1G POU2AF1 POU2F2 PPM1D PPP2R1A PPP6C PRDM1 PTEN PTPN11 PTPN12 PTPN22 PTPRD QKI RAB40A RAC1 RAD21 RASA1 RB1 RBM10 RBMX RELN RFX6 RHEB RHOA RHOB RIMS2 RIT1 RNF43 RPGR RPL22 RPL5 RPS15 RPS2 RSBN1L RUNX1 RXRA RYR2 SACS SCN9A SELP SEMA3C SEMA3E SEMG1 SETD2 SF3B1 SGK1 SIGLEC8 SIN3A SIRT4 SLC1A3 SLC26A3 SLC44A3 SLC4A5 SLC9A9 SLC9C2 SLITRK6 SMAD2 SMAD4 SMARCA4 SMARCB1 SMC1A SMC3 SNX25 SOS1 SOX17 SOX9 SPEN SPOP SPTA1 SRPRA STAG2 STK11 STX2 SULT1B1 TAF1 TAP1 TBC1D12 TBL1XR1 TBX3 TCERG1 TCF7L2 TCHH TCP11L2 TENT5C TET2 TGFBR2 THBS1 THSD7B TLR4 TMEM147 TNF TNFAIP6 TNFRSF14 TP53 TPRX1 TPTE2 TPX2 TRAF3 TRIM23 TRIM6-TRIM34 TRPV6 TSC1 TTLL9 TTN TXNDC8 TXNIP U2AF1 UGT2A3 USH2A USP9X VHL WASF3 WHR1 WNT2 WNT7A WT1 XIRP2 XPO1 ZFHX3 ZFHX4 ZFP36L1 ZFR2 ZIC4 ZNF471 ZNF620 ZNF750 ZNF770 ZNF844 ZNF99 ZRANB3

Column: pcbi.1005074.s008.xlsx-gene-drug_network-Gene_Symbol
Caption: several gene products, including CDK2, NOS3, NR3C1, MAPK14, SRC, and CHEK1 (Fig 7 and **S7 Table**)  List of existing drugs targeting 691 virus target genes identified by gene-trap studies and previously reported RNAi screens.(XLSX)  Click here for additional data file
Genes (614): AAK1 AASS ABCB1 ABCC4 ABCD1 ABHD2 ABLIM1 ABO ACACB ACADSB ACE2 ACKR1 ACOT8 ACP2 ACTR2 ADAMTS5 ADRA1B ADRA1D AFG3L2 AHCY AHR AKT1 AKT2 ALAD ANPEP ANXA1 ANXA2 ANXA3 AP2M1 APOA1 APOB APOE APP ARAF ARF1 ARF4 ARF6 ARID1A ARPC1B ARPC2 ARSA ATM ATOX1 ATP1A2 ATP2C1 ATP5F1B ATP5F1C ATP6V1A ATP6V1B2 ATP6V1D B2M B4GALT1 B4GALT2 BAAT BCAT1 BCL2L1 BCR BLK BMP1 BRCA1 BST1 CA2 CACNA1A CACNG1 CAD CALM2 CAMK1D CAMK2B CANT1 CANX CAPN1 CCN2 CCNA2 CCR3 CCR5 CD209 CD4 CD46 CDC42 CDH1 CDK2 CDK4 CDK6 CDK7 CDK9 CDO1 CEBPD CENPU CHEK1 CHKA CHRNA2 CHRNA7 CHST1 CHUK CLK1 CLK3 CLTA CLTB CLTC COASY COL1A1 COL2A1 COPA COX5A CPA1 CPLX1 CPS1 CPSF4 CRADD CREB1 CREBBP CRHR1 CRYZ CSK CSNK1D CSNK1G2 CSNK2A1 CSNK2A2 CSTF2 CTBP1 CTSB CTSG CTSL CTSV CXCR4 CYBA CYCS CYP11A1 CYP17A1 CYP2U1 CYP3A4 CYP46A1 CYP4F11 CYP8B1 DAPK3 DARS2 DCLRE1B DDAH1 DDC DDIT3 DDIT4 DDR1 DHCR7 DIO1 DIO3 DNAJB1 DNM2 DPP4 DPYD DYRK1A EDNRA EDNRB EFNB2 EGF EGFR EGR1 EIF2AK2 EIF2B5 EIF2S1 EIF2S3 EIF3A EIF4B EIF4E EIF4G1 ELOA ENO1 EP300 EPAS1 EPHA2 EPHA7 EPHB4 EPRS1 EPS15 ERCC1 ERCC5 F13A1 F2 F3 FBP1 FCGR2A FCGRT FDPS FGFR1 FGFR2 FGFR4 FHIT FKBP5 FKBP8 FLT1 FLT3 FLT4 FNTA FNTB FOLH1 FPGS FPR1 FRK FTH1 FURIN FUS FXYD2 G6PD GAB1 GABBR1 GABRA3 GALNT7 GAPDH GART GATA4 GBF1 GC GCAT GCH1 GCK GCLC GFER GLRB GLUD1 GM2A GNAL GOLGA2 GOSR2 GPT2 GRB2 GRIA2 GRIN2B GRIN2C GRK2 GRK3 GRK5 GRM2 GSC GSK3B GSR GTF2A1 GTF2B GTF2E1 GTF2F1 GTF2H2 GTF3A HAND2 HARS2 HDAC1 HDAC9 HEATR1 HGD HIBCH HMGCR HMGCS1 HOXB13 HPGD HRAS HSP90AA1 HSP90AB1 HSPA1A HSPA5 HTR1F HTR2A HTR4 ICAM1 IDH1 IFNG IGF2R IKBKG IL18 IL1A IMPDH1 IMPDH2 IQGAP1 IRF2 ITGA2B ITGAV ITGB1 ITGB2 ITGB3 ITK ITPKA JAK1 JAK2 JUN JUNB KALRN KARS1 KATNB1 KCNJ11 KCNJ12 KCNJ3 KCNJ5 KCNK3 KCNK6 KCNK9 KCNMA1 KHDRBS3 KIF11 KIF17 KIF1A KIF3A KIF5B KPNA2 KPNB1 KRT8 KYNU LARS1 LCK LDLR LIMK2 LIPC LPL LRIG3 LTB LTC4S LYPLA1 MAN2B1 MAP2K2 MAP2K3 MAP2K7 MAP3K14 MAP3K7 MAP3K9 MAP4K4 MAPK1 MAPK14 MAPT MAT2A MCM2 MDM2 ME1 MERTK MICAL2 MICB MLXIPL MMP13 MMP21 MMP9 MPG MPO MR1 MRS2 MTAP MTHFD1 MTOR MUC2 MYC MYL12A MYO5B NADK NAGK NAGPA NBEAL2 NCOA2 NCOR2 NDST1 NDUFA10 NDUFA13 NDUFA6 NDUFA7 NDUFB7 NDUFB8 NDUFS3 NDUFS6 NDUFS7 NEDD4 NFKB1 NFKB2 NIPA2 NMT1 NMT2 NOS1AP NOS3 NOSTRIN NPM1 NQO1 NR0B2 NR3C1 NRG1 NT5C2 NTRK1 NTRK2 NUF2 NUP155 NUP214 NUP98 OPCML OPN1SW PABPC1 PABPN1 PAK1 PAPOLA PARD6B PBRM1 PC PCCB PCK1 PCYT2 PDE3B PDE4B PDE8A PDE9A PDK3 PDSS1 PECR PFAS PFKM PGD PGM1 PHGDH PIK3C3 PIK3CA PIN1 PIP5K1C PKD1 PKLR PKM PLA2G15 PLAU PLD2 PLEKHA4 PLK1 PLOD2 PLOD3 POLA1 POLE POLK POLR1G POLR2A PPARG PPIA PPIB PPIF PPP1R9A PPP2R1A PPP2R2A PRDM2 PRKAA1 PRKACA PRKAG2 PRKCA PRKCD PRKCI PSEN2 PSMA1 PSMA2 PSMA3 PSMA4 PSMA5 PSMA7 PSMB1 PSMB2 PSMB3 PSMB6 PSMC4 PSMD1 PSMD11 PSMD12 PSMD14 PSMD2 PSMD3 PSMD4 PTDSS1 PTGDR PTK2 PTK2B PTPN11 PTS PVR RAB5C RAB6A RAB9A RAC1 RAD51 RAF1 RALBP1 RAN RAP2A RARB RASSF1 RBM14 RBM19 RBMX RCAN1 RCC1 RDX RELA RET RETN RGS2 RHOA RIN2 RLBP1 ROCK1 ROCK2 RPL15 RPL3 RPL37 RPL5 RPS6KA1 RPS6KA2 RPS6KA3 RSL24D1 S100A1 SAE1 SAP18 SCARB1 SCD SCN11A SCN3A SCNN1G SDC3 SERPINA1 SERPINB2 SERPINB6 SETD7 SFRP1 SGK1 SHC1 SHC2 SLC10A1 SLC12A4 SLC12A5 SLC1A3 SLC1A7 SLC22A6 SLC2A2 SLC35A2 SLC3A2 SLC46A1 SLC5A7 SLC6A19 SLC6A8 SLC9A6 SLCO1A2 SLCO2B1 SMARCB1 SMPD1 SMURF1 SNRPA SNU13 SOCS1 SOCS3 SP1 SPG7 SRC SRD5A2 SREBF2 ST6GAL1 STAT3 STK39 STX4 STXBP1 SUCLG2 SULT1C4 SUMO1 SUMO2 SYK SYT1 TBXA2R TDG TESK1 TFPI TGFB3 TGFBR1 THOC6 THRA TM9SF2 TNFRSF14 TNFSF11 TNFSF13B TNK2 TOB2 TOP1 TOP1MT TOP2A TRAF2 TRAPPC1 TRAPPC5 TRDMT1 TRIM13 TUBA1B TUBA1C TUBA8 TUBB TUBB3 TWIST1 TXK TXNRD1 UAP1 UBE2A UBE2I UBE2L3 UBE3A UMPS UQCRC1 UQCRC2 UQCRFS1 VAMP1 VDR VEGFB VWF WDR7 WIF1 WNK1 XBP1 XPC XPO1 XRCC4 XRCC5 XRCC6 XYLB YARS1 YEATS4 YES1 YY1 ZAP70 ZEB1

Column: pcbi.1005074.s002.xlsx-Gene_trapped-Gene_symbol
Caption: 1B. In this manner, we identified approximate 700 candidate host genes (Fig 1C and **S1 Table**)  Global pathogen-host interaction network (toxin-host interactions and virus-host interactions) identified by genome-wide gene-trap insertional mutagenesis and previously reported RNAi screens.(XLSX)  Click here for additional data file
Genes (564): ABCA4 ABCB1 ABCC4 ABHD5 ACLY ACRV1 ADAM10 ADGRA3 ADGRF3 AGAP1 AHCY AHR AIF1 AIMP1 AK5 AKT2 ALS2 AMOTL2 ANKMY2 ANO10 ANXA1 ANXA2 ANXA3 ANXA4 AP1G1 AP2S1 APBB1IP APTX AREG ARF4 ARF6 ARHGAP29 ARHGEF3 ARID4A ARL3 ARL6IP1 ARL6IP5 ARSA ASB6 ATAT1 ATF6 ATOH8 ATP6V0A1 ATP6V0C ATP6V1A AXL AZIN1 B3GNT5 BABAM2 BBS7 BCL2L1 BCL3 BKGD BMPR2 BOLA1 BRD2 BRD3 BST1 BZW2 C14orf93 C17orf75 C18orf32 C6orf62 CABCOCO1 CALD1 CALM2 CAMKMT CANX CAV2 CBLN2 CBX5 CCDC134 CCDC57 CCDC80 CCM2L CCNA2 CCNG1 CCT4 CD200R1 CD70 CDC123 CDH17 CDH6 CDH9 CELSR2 CENPL CENPU CEP152 CEP170 CEP55 CEP95 CHEK1 CHMP1B CHN2 CLDND1 CLEC2D CLIC4 CLMP CLTC CLUL1 CNNM2 CNOT6 CNPY3 CNTN5 COA4 COL1A1 COMMD1 COPG2 CPEB4 CPS1 CRYZ CSGALNACT2 CSMD2 CSRP1 CSTF2 CTC1 CTCF CUX1 CYP11A1 CYP8B1 DAB2 DARS2 DCAF6 DCP1A DCPH1 DDIT3 DDIT4 DDX10 DDX18 DDX42 DDX5 DHX8 DHX9 DLX2 DMTF1 DNAH2 DNAJA1 DNAJB2 DNAJB9 DRC9 DRG1 DSCAML1 DUSP16 DUSP5 DYRK1A E2F2 E2F7 EBNA1BP2 ECT2 EEF1A1 EEFSEC EHD1 EID3 EIF1 EIF3A EIF3B EIF4B EIF5 EMID1 ENO1 EPB41L2 ERBIN ERGIC1 F3 FBXL5 FGL1 FHL2 FKBP2 FKBP4 FKBP7 FKBP8 FLVCR2 FNBP4 FNDC1 FNDC3A FOSL2 FRG2 FTH1 FTSJ1 FUT4 G2E3 GALNT4 GALNT7 GAN GART GASK1A GATA4 GC GDF15 GEN1 GIGYF1 GLIS2 GLRB GLUD1 GNAL GOLGA2 GPR15 GRAP GRB2 GTF2E1 GTF2H5 GTPBP8 GUCD1 H2AC18 H2AC21 HAVCR1 HDAC9 HERC4 HGD HIPK3 HKDC1 HLA-DMA HM13 HNF1B HNRNPA1 HNRNPC HNRNPF HNRNPH1 HNRNPK HNRNPL HNRNPU HNRNPUL2 HOOK2 HOXC13 HP1BP3 HSP90AB1 HSPD1 HSPE1 HTRA1 ID1 ID3 IGF2R IL18 IL6ST INHBA INO80 IPO9 IST1 ITGB1 ITPRIP JADE2 JAK1 JUNB JUND KALRN KAZALD1 KAZN KCNIP4 KCTD1 KDM6B KIF13B KLHL24 KLK3 KMT2E KRT86 KYNU LGALS3 LGALS3BP LIMCH1 LIPC LIPH LMX1B LNX2 LOC400499 LY86 MACROD2 MANBAL MAP2K5 MAP4 MAP7D1 MAPK1IP1L MAPKBP1 MAPT MARCHF7 MATR3 MBD6 MBNL3 MCTS2 ME1 MGAT1 MGAT3 MGME1 MICAL2 MOB4 MORF4L2 MPC2 MRPL45 MRPS18B MTAP MTF2 MTHFD1 MTMR11 MTOR MYBL2 MYC MYH9 MYL12A MYOF N4BP2L2 NAA50 NADK NAP1L1 NAP1L4 NAV3 NECTIN3 NFIC NFKBIZ NFYA NHSL1 NIBAN2 NPAS2 NPEPPS NPFFR2 NPTX1 NQO1 NTRK3 NUMB NXPE3 ODAD4 OPCML OSER1 PABPN1 PAIP2 PANK1 PARD6B PBRM1 PCID2 PDCD10 PDE10A PDE4B PDE9A PDLIM1 PFAS PHF23 PHGDH PINX1 PKM PKP1 PLCB3 PLD5 PLEKHJ1 PLIN2 PNISR POC1B POLH POLR1D POLR1F POMZP3 POP7 POSTN POU3F3 PPARG PPIA PPM1A PPP1R10 PPP1R2B PPP1R3E PPP1R9A PREPL PROM1 PROX1 PRR15L PRRC2A PSMA3 PSMA4 PSMA7 PTPRK PTPRM PTRH2 PTS PUM3 RAB13 RAB1A RAB30 RAB3B RAB3IP RAB5C RAB9A RABL3 RAF1 RAP2A RAP2C RBM3 RBM39 RBM5 RBMX RCAN1 RCC1 RDX RFWD3 RHOA RIN2 RMI1 RMND1 RNLS ROR1 RPL17 RPL22L1 RPL26 RPL27 RPL27A RPL28 RPL29 RPL3 RPL34 RPL35 RPL35A RPL37 RPL4 RPL41 RPL7A RPRD1A RPS10 RPS12 RPS15A RPS16 RPS18 RPS9 RPSA RPTOR RRAGA RSL24D1 RSPH3 RYK S100A6 SAV1 SC5D SCMH1 SCN11A SEC31A SELENOI SEMA3C SEMA3F SEMA7A SERAC1 SERP1 SERPINI1 SF3A2 SF3B4 SFI1 SFXN2 SFXN5 SGMS2 SHISA6 SHLD2 SINHCAF SKIL SLC1A3 SLC25A25 SLC35E2B SLC39A14 SLC3A2 SLC44A3 SLC51A SLC51B SLC5A7 SLCO1A2 SLCO2B1 SMAD7 SMC6 SMIM14 SMNDC1 SMURF2 SNRPD3 SNX5 SON SOX7 SPATA13 SPATA19 SPEN SRC SREBF2 SRP19 SRSF1 SRSF10 SRSF11 SRSF3 STARD7 STAU2 STEAP4 STH STK35 STMN1 STX5 SUPV3L1 SYNGR1 SYNPO SYNPR SYT11 TAB1 TAF1 TAF1D TAF4 TAOK1 TAPT1 TASOR TBC1D5 TCF25 TCTA TENM2 TES TFPI TGIF1 THAP5 THRAP3 TM4SF1 TM9SF4 TMBIM6 TMEM108 TMEM14C TMEM207 TMEM26 TOB2 TOMM7 TOR1AIP2 TPM1 TRAF7 TRB TRIM13 TRIM52 TRIM66 TSGA13 TSPY1 TTC23L TTC9C TTR TUBA1B TXNRD1 TYW3 UBA3 UBA52 UBIAD1 USP10 USP45 USP9X VMP1 VPS33A WDR25 WDR48 WDR5 WDR74 WDR81 WIPF2 WTAP XPO1 XPO5 YPEL2 YWHAZ ZBED11 ZBTB20 ZBTB35 ZBTB37 ZBTB43 ZC3H10 ZC3H4 ZDHHC22 ZFX ZMYM5 ZMYND8 ZNF207 ZNF362 ZNF7 ZNF827 ZWILCH

Column: pcbi.1005074.s002.xlsx-Gene_identified_by_RNAi-Gene_symbol
Genes (2219): A4GALT A4GNT AAK1 AASS ABCB10 ABCB5 ABCB6 ABCC10 ABCD1 ABCE1 ABHD16B ABHD2 ABI1 ABLIM1 ABLIM2 ABLIM3 ABO ABTB1 ACACB ACADSB ACAP2 ACE2 ACKR1 ACKR5 ACOT8 ACP2 ACSM3 ACTC1 ACTL6B ACTR2 ACVR2A ADAM17 ADAMTS2 ADAMTS4 ADAMTS5 ADCK5 ADRA1B ADRA1D AEBP2 AFF2 AFG3L2 AFM AFTPH AGAP2 AGBL5 AGFG1 AGFG2 AGO3 AGPAT2 AGPAT3 AGTRAP AHCTF1 AHCYL1 AIG1 AK7 AKAP13 AKT1 AKTIP ALAD ALG14 ALKBH3 ALKBH8 ALPK2 ALX1 ALYREF AMDHD2 AMMECR1 AMMECR1L AMOTL1 AMPH ANAPC2 ANGPTL3 ANKFY1 ANKRD1 ANKRD20A1 ANKRD23 ANKRD27 ANKRD28 ANKRD30A ANKRD31 ANKRD6 ANKRD7 ANKRD9 ANKS6 ANOS1 ANPEP ANTKMT ANXA3 ANXA5 AP1B1 AP1G2 AP1M1 AP2A2 AP2M1 AP3B1 AP3S2 APC2 APLP2 APOA1 APOB APOE APP AQP4 AQR ARAF ARCN1 ARF1 ARFGEF1 ARGLU1 ARHGAP22 ARHGAP32 ARHGAP9 ARHGEF10L ARHGEF12 ARHGEF19 ARHGEF28 ARID1A ARID1B ARID5A ARL1 ARL9 ARPC1A ARPC1B ARPC2 ARRDC2 ARRDC4 ARTN ASB12 ASGR1 ASXL2 ASXL3 ATCAY ATG12 ATG16L2 ATG7 ATM ATOSB ATOX1 ATP10D ATP1A2 ATP2C1 ATP5F1B ATP5F1C ATP5PB ATP6AP1 ATP6AP2 ATP6V0A1 ATP6V0A2 ATP6V0A4 ATP6V0B ATP6V0D1 ATP6V0E1 ATP6V0E2 ATP6V1B1 ATP6V1B2 ATP6V1C1 ATP6V1C2 ATP6V1D ATP6V1E1 ATP6V1E2 ATP6V1G1 ATP6V1G2 ATP6V1G3 ATP6V1H ATR ATXN2 ATXN7L3 B2M B3GAT2 B3GLCT B4GALNT4 B4GALT1 B4GALT2 BAAT BACE1 BACE2 BAG6 BAHD1 BAIAP3 BARHL2 BAZ1B BAZ2B BCAP31 BCAS1 BCAS2 BCAT1 BCKDHA BCKDHB BCL11A BCL2L12 BCL9 BCLAF1 BCR BEAN1 BICC1 BICD2 BIRC6 BLK BMAL1 BMP1 BMP2K BMPR1B BPIFC BPTF BRCA1 BRDT BRF1 BRINP2 BRWD3 BSG BTBD8 BTD BTF3 BTG2 BTRC C19orf44 C1QBP C1orf159 C2orf42 C4orf33 CA2 CACNA1A CACNG1 CACNG4 CACTIN CAD CADM2 CALCB CALCOCO2 CAMK1D CAMK2B CAMKK2 CAMTA2 CANT1 CAPN1 CAPN2 CAPN3 CAPN6 CAPN9 CARMIL1 CASP4 CAV2 CBLL1 CBX1 CCAR1 CCDC12 CCDC125 CCDC134 CCDC74A CCDC74B CCDC8 CCL13 CCL26 CCN2 CCN5 CCNB2 CCNB3 CCNO CCNT1 CCPG1 CCR1 CCR2 CCR3 CCR5 CCT2 CCT6A CD151 CD163 CD164 CD209 CD248 CD300LB CD4 CD46 CD48 CD58 CD63 CD81 CDC40 CDC42 CDC42BPA CDC42BPB CDC42EP3 CDC6 CDCA3 CDH1 CDH22 CDK10 CDK13 CDK15 CDK2 CDK20 CDK4 CDK6 CDK7 CDK9 CDKL5 CDO1 CEACAM6 CEBPB CEBPD CEL CELF5 CELF6 CEP68 CFAP43 CFAP47 CFHR5 CFLAR CGB8 CGREF1 CHADL CHAF1A CHERP CHKA CHML CHMP1A CHMP2A CHMP2B CHMP3 CHMP4A CHMP4B CHMP4C CHORDC1 CHRNA2 CHRNA7 CHST1 CHST12 CHST13 CHST14 CHST5 CHUK CIB2 CIMAP1A CISH CIT CITED2 CKAP5 CKLF CLDN1 CLDN3 CLDN6 CLDN9 CLDND1 CLEC10A CLEC2A CLEC4A CLEC4C CLEC4G CLEC4M CLEC5A CLEC7A CLIC1 CLIP3 CLK1 CLK3 CLN3 CLN5 CLNS1A CLOCK CLSTN1 CLSTN3 CLTA CLTB CMC2 CMKLR1 CNNM1 CNOT1 CNOT2 CNOT3 CNOT6L CNP CNST CNTN3 COASY COG2 COG3 COG4 COIL COL2A1 COL5A1 COMMD3 COP1 COPA COPB1 COPB2 COPG1 COPS6 COPZ1 COQ8A CORO1B COX5A COX6A1 COX6B2 CPA1 CPD CPLX1 CPN2 CPSF4 CR2 CRADD CRAMP1 CREB1 CREB3 CREBBP CRHR1 CRIM1 CRLS1 CRNKL1 CRTC2 CRTC3 CRYAA CRYAB CSE1L CSK CSMD3 CSNK1A1L CSNK1D CSNK1G2 CSNK2A1 CSNK2A2 CSNK2B CSPP1 CST1 CST3 CST5 CST9L CTAG1A CTAGE6 CTBP1 CTDP1 CTSB CTSE CTSF CTSG CTSL CTSV CTSW CTSZ CX3CL1 CX3CR1 CXCR2 CXCR4 CXCR6 CYB5R4 CYBA CYBB CYCS CYP17A1 CYP2U1 CYP3A4 CYP46A1 CYP4A22 CYP4F11 CYREN DAB2IP DACT3 DAP3 DAPK2 DAPK3 DAZAP2 DBNDD1 DBT DCAF1 DCBLD1 DCLK1 DCLK2 DCLRE1B DCP2 DCST2 DDAH1 DDC DDO DDOST DDR1 DDX10 DDX23 DDX28 DDX3X DDX49 DDX5 DDX50 DDX53 DDX55 DDX60L DEFA5 DEFB118 DEFB126 DEFB129 DEFB131A DENND1B DENND6A DEPDC5 DERL1 DERL2 DGAT1 DHCR7 DHRS12 DHRS2 DHX15 DHX33 DHX40 DHX58 DIABLO DICER1 DIMT1 DIO1 DIO3 DLG2 DLG5 DLGAP4 DLK1 DLST DLX6 DMAP1 DMD DMRTC2 DMXL1 DNAJA2 DNAJB1 DNAJB6 DNAJC3 DNAL1 DNM2 DNM3 DOCK10 DOCK3 DOK6 DORIP1 DPF2 DPM1 DPP4 DPYD DPYSL5 DQX1 DRC11 DSC3 DSP DTX2 DTX3 DTX3L DTX4 DUSP12 DUSP29 DUSP3 DVL1 DVL2 DXO DYNC1H1 DYNC1I1 DYNC2I2 DYNLRB2 DYRK1B DYSF EBF2 EDNRA EDNRB EED EEF1D EFCAB12 EFHC2 EFNB2 EFNB3 EFTUD2 EGF EGFR EGR1 EGR2 EGR3 EIF1AY EIF2AK2 EIF2AK4 EIF2B5 EIF2S1 EIF2S3 EIF3A EIF3C EIF3D EIF3F EIF3G EIF3H EIF3I EIF4A2 EIF4A3 EIF4E EIF4G1 EIF4G2 EIF5A EIF5B ELAVL1 ELMOD1 ELOA ELOC EMD EME1 ENC1 ENG ENGASE ENTPD8 EP300 EPAS1 EPHA2 EPHA7 EPHB2 EPHB4 EPHB6 EPRS1 EPS15 EPS8 EPS8L3 ERC2 ERCC1 ERCC3 ERCC5 ERI3 ERN2 ERP27 ESAM ESPN ETF1 ETHE1 ETS2 ETV3 EVC2 EVI2A EWSR1 EXD2 EXOC3L4 EXOSC10 EXOSC3 EXOSC5 EXOSC9 F11R F13A1 F2 FABP1 FAM135A FAM13B FAM13C FAM177A1 FAM234A FAM76B FANCE FANCM FASTKD5 FATE1 FAU FBF1 FBH1 FBLIM1 FBLN5 FBN3 FBP1 FBXL2 FBXO21 FBXO38 FBXO44 FBXW10 FBXW11 FCGR2A FCGRT FCHO2 FDPS FERMT3 FEZF2 FGD4 FGD6 FGF7 FGFR1 FGFR2 FGFR4 FH FHIT FHL3 FIBCD1 FKBP5 FLII FLNC FLT1 FLT3 FLT4 FNTA FNTB FOLH1 FOXA2 FOXB1 FOXE3 FOXJ2 FOXP4 FOXQ1 FPGS FPR1 FRK FRMD8 FRMPD3 FSCN1 FUBP1 FURIN FUS FXR1 FXYD2 FZD4 G3BP1 G6PC3 G6PD GAB1 GAB3 GABARAP GABARAPL2 GABBR1 GABPB2 GABRA3 GAK GAL3ST2 GALC GALNT10 GALNT17 GALNT18 GANAB GAPDH GAPVD1 GAREM1 GARRE1 GATAD2A GBF1 GCAT GCH1 GCK GCLC GCNA GDPD5 GFER GH2 GINS2 GINS4 GJA3 GJA8 GJD2 GLCCI1 GLCE GLE1 GM2A GMEB2 GML GMPPA GNG8 GNRH2 GOLGA1 GOLGA4 GOLPH3 GOPC GORASP2 GOSR2 GPD2 GPR146 GPR62 GPS2 GPT2 GREM1 GRIA2 GRIN2B GRIN2C GRINA GRK2 GRK3 GRK5 GRK6 GRM2 GRN GRSF1 GRTP1 GSAP GSC GSDMD GSK3A GSK3B GSR GSX1 GTF2A1 GTF2B GTF2E2 GTF2F1 GTF2H1 GTF2H2 GTF3A GTF3C3 GUCY1A2 H1-10 H2AX H2BC12 H2BC15 H3-3A H3-4 H3C1 H3C10 H3C11 H3C12 H3C2 H3C3 H3C4 H3C6 H3C7 H3C8 HACD3 HACL2 HAMP HAND2 HAPLN2 HAPSTR1 HARBI1 HARS2 HAS1 HAVCR2 HCCS HCFC1 HDAC1 HDAC7 HEATR1 HECTD1 HERC1 HERC3 HERC6 HES1 HGS HGSNAT HIBCH HID1 HIP1R HIPK1 HIPK2 HLA-DOA HMCN2 HMGB1 HMGCR HMGCS1 HMX1 HNRNPA2B1 HNRNPAB HNRNPDL HNRNPF HNRNPH1 HNRNPU HOPX HOXB13 HOXC12 HOXC5 HPGD HPS4 HRAS HRC HRK HRNR HSD17B13 HSF1 HSF4 HSP90AA1 HSPA1A HSPA4 HSPA5 HSPBP1 HTATIP2 HTATSF1 HTR1F HTR2A HTR4 HUNK HUWE1 HYAL4 ICAM1 IDH1 IDS IER2 IFITM1 IFITM3 IFNG IFRD2 IFT38 IGHMBP2 IGSF1 IGSF11 IK IKBKE IKBKG IL17RA IL18R1 IL1A IL22RA1 IL36G IL4I1 IL5RA IL9R ILDR1 IMP4 IMPDH1 IMPDH2 INMT INTS6 INTS7 IPO5 IPO7 IQCB1 IQGAP1 IQSEC1 IQUB IRAK3 IRF1 IRF2 IRF3 ISG15 ISG20L2 ITGA2B ITGA3 ITGA7 ITGAV ITGB2 ITGB3 ITK ITLN1 ITPKA ITSN2 JAK1 JAK2 JUN KANSL1 KARS1 KAT2A KAT5 KAT6A KATNB1 KBTBD7 KCNH3 KCNIP3 KCNJ11 KCNJ12 KCNJ3 KCNJ5 KCNK10 KCNK12 KCNK3 KCNK4 KCNK6 KCNK9 KCNMA1 KCTD14 KDM4A KDM7A KEL KHDRBS1 KHDRBS3 KHSRP KIAA0586 KIDINS220 KIF11 KIF17 KIF1A KIF22 KIF2B KIF3A KIF3C KIF4A KIF5B KLF12 KLF2 KLHDC2 KLHL1 KLK12 KLK9 KLRC2 KMT5B KPNA1 KPNA2 KPNA3 KPNA6 KPNB1 KRABD2 KRABD5 KRT31 KRT4 KRT8 KRTCAP2 KRTCAP3 KSR2 L1TD1 LACRT LAMTOR2 LAMTOR5 LAPTM5 LARP1 LARS1 LAS1L LCE3C LCK LCP2 LDB1 LDB2 LDLR LEFTY1 LENEP LHX2 LHX3 LIG4 LIMK1 LIMK2 LIMS3 LIN7C LINGO1 LMAN2 LMNA LMNTD2 LMTK1 LNP1 LNX2 LOC441239 LONP1 LPAR2 LPL LRIF1 LRIG3 LRP11 LRP1B LRRC14 LRRC8D LRRIQ1 LRRK1 LSM14B LSM3 LSM4 LSM8 LTB LTB4R2 LTC4S LTK LTO1 LXN LY6D LY6E LY6G6C LYPD4 LYPLA1 MAEA MAGEA3 MAGEA6 MAGEA9 MALRD1 MAML1 MAML2 MAN1A1 MAN2B1 MANBA MAP1LC3A MAP1LC3B MAP1LC3C MAP2K2 MAP2K3 MAP2K7 MAP3K11 MAP3K12 MAP3K14 MAP3K7 MAP3K7CL MAP3K9 MAP4 MAP4K4 MAPK1 MAPK14 MARCHF2 MARCO MARK1 MARK2 MARK3 MAT2A MATN3 MATN4 MBL2 MBOAT2 MCHR2 MCM2 MCM3AP MCMBP MDM2 MDM4 MDN1 MECOM MED11 MED12 MED14 MED15 MED17 MED19 MED20 MED26 MED27 MED28 MED31 MED4 MED6 MED7 MED8 MEGF8 MERTK MFAP1 MGAT1 MIB1 MICAL3 MICB MID1IP1 MINK1 MIXL1 MKRN2 MLANA MLKL MLLT1 MLNR MLXIPL MMP13 MMP21 MMP9 MND1 MOGAT1 MOS MPDZ MPG MPHOSPH6 MPO MPP2 MPZL1 MR1 MRE11 MRGBP MRPL10 MRPL12 MRPL15 MRPL23 MRPL24 MRPL38 MRPL42 MRPL44 MRPL48 MRPS12 MRS2 MS4A15 MT-ND4L MT1X MT2A MTFR1 MTHFSD MTURN MUC2 MUC5B MUS81 MVB12A MVB12B MYEF2 MYLK2 MYO1F MYO3A MYO5B MYO7B MYOCD MYOD1 MYOF MYOZ1 MYRF NAA10 NAA35 NAALADL1 NAB1 NACA2 NACC2 NAGK NAGPA NAPA NBEAL2 NBN NCKAP1 NCOA2 NCOA3 NCOA6 NCOR2 NDFIP1 NDST1 NDUFA10 NDUFA13 NDUFA6 NDUFA7 NDUFAF2 NDUFB7 NDUFB8 NDUFS3 NDUFS6 NDUFS7 NECAB3 NECTIN1 NEDD4 NEIL3 NEK6 NEK8 NEK9 NEUROG3 NF2 NFAT5 NFKB1 NFKB2 NGEF NGLY1 NHERF2 NIPA2 NIPSNAP2 NIPSNAP3B NKD1 NKTR NLGN3 NLGN4X NLRC3 NLRP12 NME4 NMT1 NMT2 NOC4L NOCT NOL12 NOL3 NOL6 NOM1 NOP56 NOP58 NOS1AP NOS3 NOSTRIN NOTUM NOX1 NPAP1 NPAT NPHP3 NPM1 NPR2 NPY1R NR0B2 NR2F1 NR3C1 NR4A2 NRBP1 NRF1 NRG1 NSFL1C NT5C2 NTHL1 NTN1 NTRK1 NTRK2 NTSR1 NUCLEOLIN NUDCD3 NUDT11 NUDT3 NUDT4 NUF2 NUMBL NUP107 NUP133 NUP153 NUP155 NUP160 NUP205 NUP214 NUP42 NUP43 NUP50 NUP54 NUP58 NUP62 NUP85 NUP98 NUTF2 NXF1 NXNL2 NXT2 OCLN OLFML2B ONECUT1 OPN1SW OPN4 OPTC OR10H4 OR4M1 OR51T1 OR52A1 OR6K3 OR6S1 OR8K1 ORAI1 OSBP OSBPL3 OSBPL6 OSBPL7 OSMR OTUB2 OTUD1 OTUD3 OTUD5 OXSR1 P2RX5 PABPC1 PAK1 PAK2 PAK3 PALM2AKAP2 PANK1 PANK3 PANK4 PAPOLA PARP11 PARP9 PARVA PARVB PBK PC PCCB PCDH11X PCDH18 PCDHA2 PCDHB13 PCDHB5 PCDHB8 PCDHGA1 PCDHGA10 PCDHGA9 PCGF1 PCGF6 PCK1 PCP2 PCP4 PCSK6 PCSK7 PCTP PCYT2 PDCD2L PDCD6IP PDE3B PDE8A PDGFC PDIA3 PDIA6 PDK3 PDLIM3 PDSS1 PDZD7 PECR PELI1 PEMT PEPD PER3 PERP PEX5L PFKL PFKM PGAP4 PGD PGK2 PGLYRP3 PGLYRP4 PGM1 PGRMC2 PHF1 PHF12 PHF2 PHF3 PHKA1 PHOSPHO2 PI4KA PIAS2 PIEZO1 PIGH PIGK PIGY PIK3C3 PIK3CA PIK3R4 PIK3R5 PIKFYVE PILRA PIN1 PIP PIP5K1C PITPNM2 PKD1 PKD1L2 PKLR PKN1 PKN2 PLA1A PLA2G15 PLA2G2F PLA2G4D PLAAT2 PLAU PLB1 PLCH2 PLD2 PLEC PLEKHA3 PLEKHA4 PLIN3 PLK1 PLK3 PLK4 PLOD2 PLOD3 PLPPR4 PLVAP PLXNA2 PMM1 PNLIPRP1 PNO1 PNRC1 PNRC2 POC1A POC1B POLA1 POLE POLK POLR1E POLR1G POLR1H POLR2A POLR2C POLR2H POLR2I POLR2J POLR2J2 POLR2K POLR2L POLR3A POLR3F POMK POTEB POU1F1 POU3F2 POU6F1 PPAN PPIB PPIF PPM1K PPP1R12C PPP1R14D PPP2R1A PPP2R2A PPP2R5E PPTC7 PPWD1 PRCC PRDM10 PRDM14 PRDM2 PRDM7 PRG4 PRKAA1 PRKACA PRKAG2 PRKCA PRKCD PRKCH PRKCI PRKD3 PRKRIP1 PRKX PRMT2 PRMT3 PRPF31 PRPF38A PRPF40A PRPF6 PRPF8 PRPH2 PRPS1 PRPSAP2 PRR12 PRR23E PRRT1 PRSS27 PRSS35 PRSS8 PSCA PSEN2 PSENEN PSIP1 PSKH1 PSMA1 PSMA2 PSMA5 PSMB1 PSMB2 PSMB3 PSMB6 PSMC1 PSMC3 PSMC4 PSMC5 PSMD1 PSMD11 PSMD12 PSMD14 PSMD2 PSMD3 PSMD4 PSMD6 PSME1 PSME2 PSMF1 PSORS1C2 PTBP2 PTCD1 PTCH1 PTDSS1 PTGDR PTGES2 PTGES3 PTH1R PTK2 PTK2B PTMA PTPMT1 PTPN11 PTPN9 PTPRJ PTPRN PTPRN2 PURA PUSL1 PVALB PVR PYCR3 R3HDM1 RAB10 RAB11B RAB11FIP1 RAB11FIP5 RAB14 RAB17 RAB1B RAB20 RAB22A RAB28 RAB29 RAB2A RAB33B RAB34 RAB35 RAB3D RAB43 RAB5A RAB5B RAB6A RAB6B RAB6C RAB7A RAB8A RABEP1 RABEPK RABGEF1 RAC1 RACGAP1 RACK1 RAD18 RAD21 RAD23A RAD51 RAD54L RALB RALBP1 RAN RANBP1 RANBP17 RANBP2 RAP1B RAPGEF1 RAPGEF2 RARB RASSF1 RB1CC1 RBCK1 RBFA RBFOX2 RBL2 RBM10 RBM14 RBM17 RBM19 RBM20 RBM22 RBM25 RBM42 RBM7 RBPMS REEP5 RELA REPIN1 RET RETN REV3L RFFL RFNG RFPL2 RFPL3 RFX3 RGP1 RGPD5 RGPD8 RGR RGS2 RHOD RIMS4 RING1 RIPK2 RLBP1 RNASEL RND1 RNF10 RNF123 RNF139 RNF144B RNF150 RNF152 RNF170 RNF207 RNF216 RNF26 RNF31 RNF44 RNF5 RNH1 RNPEPL1 RNPS1 ROCK1 ROCK2 ROGDI ROR2 RPAIN RPL10A RPL12 RPL15 RPL18 RPL5 RPS14 RPS2 RPS20 RPS3A RPS4X RPS5 RPS6KA1 RPS6KA2 RPS6KA3 RPS6KL1 RPTN RRAGB RRBP1 RREB1 RSL1D1 RSPH10B RSPH4A RSPO3 RTBDN RTL5 RTN2 RTN3 RUNX1 RUSC2 S100A1 S100A10 S100A6 SAE1 SAFB SAMM50 SAP130 SAP18 SAP30BP SARAF SARNP SART1 SBF2 SCAF1 SCAMP5 SCARB1 SCARF1 SCD SCFD1 SCGB1C1 SCIN SCN3A SCN8A SCNN1G SCRN2 SCRT1 SCYL3 SDC1 SDC3 SEC14L1 SEC16A SEC61A2 SEC61B SEC61G SECISBP2 SELENOI SELPLG SEMA5B SENP5 SEPTIN4 SEPTIN5 SEPTIN6 SEPTIN8 SERBP1 SERPINA1 SERPINB2 SERPINB6 SESTD1 SET SETD7 SF3A1 SF3B1 SF3B2 SF3B3 SF3B6 SFRP1 SFT2D1 SFTPB SFXN3 SGCA SGK1 SGTA SH3GLB2 SH3TC1 SH3TC2 SHC1 SHC2 SHCBP1 SHD SHISA2 SIAH2 SIGMAR1 SIK2 SIRPA SIVA1 SIX1 SIX4 SLAMF1 SLC10A1 SLC11A1 SLC12A4 SLC12A5 SLC1A7 SLC22A6 SLC24A1 SLC25A27 SLC27A6 SLC2A13 SLC2A2 SLC2A3 SLC30A9 SLC34A2 SLC35A1 SLC35A2 SLC38A6 SLC39A11 SLC46A1 SLC48A1 SLC4A7 SLC52A3 SLC5A12 SLC6A19 SLC6A8 SLC8B1 SLC9A6 SLCO1B3-SLCO1B7 SLCO2A1 SLCO5A1 SLU7 SMAD5 SMAD6 SMARCB1 SMARCD3 SMG1 SMIM29 SMPD1 SMPDL3B SMU1 SMURF1 SNAP23 SNRNP70 SNRPA SNRPA1 SNRPB SNRPC SNRPD1 SNRPD2 SNRPF SNRPG SNU13 SNW1 SNX10 SNX27 SNX4 SNX6 SNX9 SOAT1 SOCS1 SOCS3 SOSTDC1 SOWAHA SOX13 SP1 SP100 SP110 SP6 SPANXB1 SPAST SPATA31G1 SPATA4 SPATC1L SPATS2 SPCS1 SPCS2 SPCS3 SPDEF SPDL1 SPDYA SPG7 SPINT2 SPMIP5 SPPL3 SPTAN1 SPTBN1 SRCAP SRD5A2 SRFBP1 SRI SRMS SRPK3 SRRM2 SRRT SRSF2 SRSF6 SRSF8 SSB SSBP1 SSH3 SSR1 SSR3 SSU72 ST3GAL3 ST3GAL5 ST6GAL1 ST6GALNAC5 ST6GALNAC6 ST8SIA1 STAB1 STAC2 STAC3 STARD3NL STARD5 STAT3 STAU1 STIM2 STIP1 STK3 STK31 STK33 STK39 STMN2 STT3A STX10 STX12 STX18 STX2 STX4 STX5 STX7 STXBP1 STXBP2 SUB1 SUCLG2 SULF2 SULT1C4 SUMO1 SUMO2 SUMO4 SUPT3H SURF1 SUZ12 SYCE2 SYK SYMPK SYNCRIP SYNGAP1 SYNJ1 SYNJ2BP SYNRG SYT1 SYT8 SYVN1 TACC3 TAF12 TAGLN2 TAMM41 TAOK1 TARBP1 TARBP2 TAS2R1 TASL TATDN1 TBC1D1 TBC1D10A TBC1D20 TBCD TBK1 TBL1X TBL3 TBP TBPL2 TBX20 TBXA2R TCF20 TCF3 TCFL5 TCOF1 TDG TDRD1 TEAD1 TEAD3 TECR TERF2 TESK1 TFAM TFAP2A TFAP4 TFDP2 TFE3 TGDS TGFB3 TGFBR1 TGM1 TGS1 THAP11 THAP3 THAP7 THBS1 THOC2 THOC6 THRA THRSP TIA1 TIAL1 TIAM2 TIMM17B TIMM8A TLE5 TLK2 TM6SF2 TM9SF2 TM9SF3 TMBIM1 TMC1 TMED1 TMED2 TMEM131L TMEM132A TMEM132C TMEM135 TMEM163 TMEM17 TMEM181 TMEM214 TMEM37 TMEM63A TMPO TMPRSS11F TMPRSS2 TMTC1 TNFRSF14 TNFRSF18 TNFRSF4 TNFSF11 TNFSF13B TNIP1 TNK1 TNK2 TNPO2 TNPO3 TNS4 TOM1 TOMM70 TONSL TOP1 TOP1MT TOP2A TOP3B TOR2A TPM4 TPPP TPRX1 TPSAB1 TPT1 TPTE TRAF2 TRAK1 TRAPPC1 TRAPPC5 TRAPPC8 TRDMT1 TRERF1 TRHDE TRIM14 TRIM21 TRIM28 TRIM29 TRIM32 TRIM42 TRIM44 TRIM55 TRIM56 TRIM58 TRIM60 TRIM62 TRIM63 TRIM7 TRIM8 TRIP11 TRMT5 TRMT6 TRMT61A TRPC4 TRPM3 TRPM5 TRPT1 TRPV2 TRPV6 TRRAP TSC22D1 TSG101 TSHZ1 TSPOAP1 TSSK6 TTC14 TTC3 TTC33 TTC9 TUBA1A TUBA1C TUBA8 TUBAL3 TUBB TUBB3 TWF1 TWF2 TWIST1 TXK TXNDC11 TXNL4A TYRO3 UAP1 UBAC2 UBALD2 UBASH3A UBE2A UBE2B UBE2C UBE2E1 UBE2H UBE2I UBE2J1 UBE2L3 UBE2N UBE2S UBE2Z UBE3A UBL5 UBQLN2 UBQLN4 UBR4 UBR5 UBXN10 UFD1 UIMC1 UMODL1 UMPS UNCX UPF1 UPF3B UPK3A UPK3B UQCRC1 UQCRC2 UQCRFS1 USE1 USP11 USP16 USP18 USP20 USP26 USP39 USP42 USP51 USP6 UTY VAMP1 VAPA VAPB VCF2 VCP VDR VEGFB VNN2 VPS11 VPS16 VPS28 VPS33B VPS35 VPS4A VPS4B VPS53 VWF WAC WAS WBP4 WDR18 WDR20 WDR26 WDR33 WDR37 WDR43 WDR46 WDR7 WDR77 WDR83 WDTC1 WFDC13 WFDC9 WIF1 WNK1 WNK3 WNT1 WNT9A WWTR1 XAB2 XBP1 XIAP XKR4 XPC XRCC4 XRCC5 XRCC6 XYLB YAP1 YARS1 YBX1 YEATS4 YES1 YTHDC1 YTHDC2 YY1 ZAP70 ZBED5 ZBTB2 ZBTB3 ZBTB41 ZBTB7A ZC3H15 ZC3H7B ZC4H2 ZCCHC17 ZDHHC11 ZDHHC16 ZDHHC20 ZEB1 ZFAND3 ZFHX3 ZGPAT ZIM2 ZMPSTE24 ZNF12 ZNF132 ZNF148 ZNF154 ZNF16 ZNF182 ZNF214 ZNF224 ZNF254 ZNF292 ZNF322 ZNF331 ZNF337 ZNF346 ZNF354A ZNF366 ZNF432 ZNF436 ZNF467 ZNF473 ZNF480 ZNF512B ZNF516 ZNF536 ZNF550 ZNF552 ZNF556 ZNF587 ZNF594 ZNF608 ZNF688 ZNF747 ZNF785 ZNF791 ZNF831 ZNF91 ZNRF2 ZSCAN16 ZSWIM4 ZYX ZZEF1
